Paper: PMC8177463
Source: Rummagene, which extracts columns of genes from supplementary tables. Genes are given as human symbols even where the study used another organism, and not in the table's order.

Column: pone.0249174.s008.xlsx-all_cor-Gene
Caption: The genes with a co-expression with the lncRNAs in the model are listed in **S4 File**  The correlation analysis of the genes which have co-expression with the 8 lncRNAs.(XLSX)  Click here for additional data file
Genes (1196): LRIG3 MYO9A CXCL12 SEC16B GYPE MC1R CLDN11 BOP1 OR2L5 KCNJ9 LCN10 INPP5B RHBDL2 COL16A1 CAPZA3 LURAP1 ZNF26 INSYN2B PODXL2 ATP9B AK5 MMRN2 NUTM2B ADAM33 MYO15B PEAK1 SYNE3 OR2H2 ZNF7 LDB2 TAS2R5 WDFY2 AGAP6 BBS5 SEC31B TYW5 NAALADL1 NEK11 AGAP5 SHPRH CDK5 ZNF235 RBMS3 RIBC1 SH3PXD2A OMG ANKRD6 NLGN3 DCDC2B PPP1R16A DGKH HYPK TSBP1 BTNL9 PHOSPHO2 PHLDB1 CCNL2 ARHGAP33 SPATA6L WSB1 KLHDC1 DDI1 GABBR1 GPR146 NAP1L3 PCSK7 ZNF841 CCL14 TRPC4 HMCN1 MYO18A UBN2 TCEAL7 RHD LTB4R2 RNF207 PCDHGB7 ZNF528 ANKRD36C CCNL1 SP6 CLHC1 TRIM66 PRDM2 PDE1C ZNF354B PCDHB12 WNT2B ANKS3 ARL17A ACTA2 PLCH2 TGFB1I1 RUFY3 RCBTB2 MDM4 ZNF598 ZNF559 BOC FAM47E MRPS21 USHBP1 INTU RHPN1 MICAL3 RUNX1 TSPAN16 GRAMD2B SLC13A4 TSLP GARRE1 GNRHR TVP23C KCNJ13 L3HYPDH ATP5MGL ZHX1-C8orf76 PKD2L2 GOLGA8H CNTNAP3B PLEKHH2 CCDC180 S100Z PRSS53 INO80D SLC22A11 SLC35G6 ANGPTL1 MSANTD1 ATXN3 BCO2 THSD7B DLL1 OR2D2 NOL12 TPO SGK1 SRSF5 PDE6C PMFBP1 MYL4 ZNF852 TAS2R60 LCA5 CSRNP3 TEDDM1 AVPR2 METTL24 VAMP1 AOPEP ZC3H3 MAB21L1 MYH8 PCDHGC5 FGF17 MRGPRF PLGLB1 KCNE1 IMPG2 CAPN3 SNAPC4 ZNF23 NUDT13 MBD5 SLC30A4 HTR3E CRHR2 FAM13C TRABD2B STIMATE-MUSTN1 ZCCHC24 PODN EXOSC4 GLI2 ZNF506 GPATCH2L GAS7 UTRN FBXO16 FXYD2 RNF39 SCN2B SLC34A3 CBX7 PLP1 WDR19 USP6 P2RX2 CACHD1 PIK3C2G UPP2 INO80E LRP2BP ZSCAN25 ZNF546 ZNF692 NTF4 C8orf88 EGR3 MAPK15 NOTCH4 MROH1 PVRIG ZC3H6 CFAP70 SPPL2B ARL13A FHIP1B SLC25A34 OR2L13 ERICH1 UBAP1L FSCN3 NHSL2 NOD1 NXPE2 RNASE13 NPIPB8 ANKRD61 COMMD5 PXT1 ZNF790 STPG2 ACAP3 ERICH6 SHROOM4 AGER C15orf62 NAPSA CCDC66 EFCAB6 FAM217A ZNF519 FBXW10B CAVIN2 RABL2A GLI3 KMT2C CCN1 CEP68 DLC1 KLHL17 FIGN MROH7 TNS2 DDX17 KRT25 ULBP2 LAMA2 PPM1F CORO2B ZNF655 CCDC150 ENO4 NPPA PRR22 C17orf78 GARIN1A FNBP4 ISM1 DCST1 ECRG4 ADCK5 DPH7 LZTR1 ADGRA2 KLHL13 ROBO3 GCNA ZFP41 PGLYRP1 DZIP1L KAT2A AGBL3 ANKRD53 CSRP1 RSRP1 PLEKHA4 ZNF571 OXTR CCDC200 GLI4 AARSD1 GOLGA8N NTN5 RBM6 BBIP1 MAS1L GXYLT2 MFSD2B DSPP IGFALS SLFNL1 DGAT1 ANKDD1B SHE MYH4 KCNMB1 TPM1 SIRAL2 USP50 PP2D1 WNT9B ZEB1 MAPKBP1 LRP11 ADAM20 MIS18A STARD8 ANKRD36 SLC4A5 NBPF12 STPG4 ZNF517 KIT ZNF789 RNF224 FYRD1 C1QTNF7 EHD2 FAM186B ZDHHC17 CLDN24 FMNL3 RMDN2 LTBP4 SLC39A4 RAX2 DEFB136 AGO3 CENATAC MBD3L5 TCF4 TMEM45A C2orf92 ZNF248 SSX1 LPCAT2 FBXL6 FLACC1 ZBTB20 ZFP36L1 HOXA4 RAET1L H3-4 TSHZ2 KLC1 OR10A3 KLHL3 PLA2G4B LRCH2 RRS1 GPR21 PTPRB YPEL4 POTEM PCNX1 ERICH6B EPS8L2 DST ZNF662 KRTAP5-1 ZNF493 C2CD4D KLF15 ADCY4 EXT1 RNF180 CARF SLC5A9 ERG LUC7L AMT EDDM13 LEPR OR6V1 PLEKHM3 SMIM10L2A HSPA12B TRPV1 BMX FAM229A ANKRD36B JAM2 CC2D2B ABCA10 BRICD5 H1-7 EME2 NOTCH2NLA EIF4A1 KCNRG CPT1B TAGLN RBFOX2 EN2 DIPK2B TAS2R14 KIAA1614 DNAJC27 WTIP ZNF276 GPS2 DNALI1 HSF1 LETM2 FAT4 TLDC2 U2AF1L4 SPEF2 SLC39A5 TTLL3 TEKTIP1 NLRP1 ADAMTS6 SMAD9 TAS2R10 CAPN12 TNRC6B IGF1 MSRB3 HGH1 WDR27 DOP1A ZNF561 NDEL1 SPINK7 ASPDH OR10A5 PDE2A FPGT-TNNI3K GPAA1 GTF2IRD2 GOLGA8R MYH13 RBM5 SH3D19 TET2 SVEP1 RFTN2 HTD2 ARHGAP20 KRTAP12-2 PTPN14 HEATR9 PDLIM4 RGL4 PSG7 SPDYE16 RAPGEF2 CC2D2A ZNF169 CCDC39 CLDN19 CAPN10 KRTAP12-4 TMEM204 TRPC1 BICC1 PDC SLC52A2 PTPN21 CGB7 LHFPL5 OR1E2 AQP1 DPP9 TSPAN7 ZNF846 CCDC14 RNPC3 LYG2 ZNF345 CSRNP1 GOLGA6C CBX2 PLPP3 LRRC18 CCDC30 TRMT61A TMSB10 PCNX2 OSR1 ARR3 SSX3 SMIM18 NAALAD2 THSD1 ASPA CELF6 KCTD7 NCKAP5L RTL3 KLK8 AZIN2 TAMM41 TJP3 ZNF280D KMT2A AP1S1 TSSK3 CPEB2 ALKBH6 ATM CREBRF ZNF154 PJVK CCDC8 PPM1G PCSK5 PAK5 MSANTD2 EBLN2 DENND2B DMTF1 RFX8 CDKL1 DLK2 FRMD4B HTR2B ADAMTS13 ITGB1BP2 ZNF251 KIAA0408 USP17L7 LIFR DNAJC18 MYSM1 SPINK9 AASS CLDN15 MYL9 CDC14B HIGD1C MAF1 DAB2IP PRDM5 ZNF316 EZH1 KIAA1328 ZNF793 CHTOP ZNF891 MEF2C TMEM253 PCDHGA6 DORIP1 BLID TELO2 SPATA31G1 SPRY2 KCTD12 OPLAH ANKAR LRP1 PAQR6 MYO1H NRIP2 WEE2 TAS2R46 CHTF18 TTBK2 ANGPTL7 EFCAB13 ABCA6 SYT2 ADH6 INTS6L GLI1 PFDN2 GK3 CTRL CFAP99 PNISR SLC1A7 ABCA9 SYCN PATE4 ZNF516 C4orf54 B3GALT1 KIAA1217 EMCN LAYN PDE1A OR5P2 DOCK1 KRTAP5-7 TP63 LIME1 LY6G5B ZMAT4 AMOTL1 RAB40AL POU6F1 TAF1C HOXA3 ZNF573 MEGF6 IL4 RBPMS CLDN20 NKTR LIN37 LHX4 FAM156A IL17RD OR1Q1 PIERCE1 TAS2R13 DNASE1L2 ANKRD10 ZNF707 TREH SLC5A4 ADAMTS5 PLA2R1 GAPDHS ANKHD1 ADGRD2 NUTM2G OR1L1 SOX17 GARIN6 DIXDC1 VIP GOLGA8K POTEI NPY4R2 GNG7 LDLRAD2 MATR3 PDZK1 C1orf159 ZNF780B CDRT4 CATSPER2 NODAL NFKBIB NIPSNAP3B MRNIP KLHL33 GARIN2 JAM3 ZNF660 ABCB5 RGS12 SPMIP8 MATN2 EBF1 CNN1 COL17A1 RAB40A SPATA7 RSKR ANGPT4 PDGFD PPP1R14C MYLK NEXN PGLYRP2 NXPE4 VPS28 LCAT BRD10 RPUSD3 TONSL TTC39C PPP1R12B NPIPB15 LPP KLF7 ADGRF3 HYCC1 TAMALIN FAM193B OR9A2 GPR17 ARAP3 SELENOV CCDC50 KCNS2 EGR1 RBMS2 NFAT5 KLF12 KLF9 LRCH3 KRTAP12-3 OR11L1 DNLZ RRP1 ZNF589 SAPCD1 KLHL10 WBP2NL PIH1D2 MICU3 KRTAP12-1 LDHAL6B CYP3A7 GLIPR1L1 EGFL8 ULBP3 PREX2 PROX2 ADH1A OR14K1 SERPIND1 CCDC40 CHD2 IGDCC4 PAMR1 SLIT2 ECHDC2 MEP1B ATXN1 LENG8 DBX2 CLASRP TP53AIP1 KY PRSS48 MAK SCX HIC1 RNF113B TAL1 NOSTRIN LRRC14 TRMT13 FIGNL2 SENP7 OR2D3 SLC12A4 NRG2 NRDE2 SPEG AGAP9 SH2B1 GCNT7 PRCD LYSMD4 LIMS2 ENTREP1 TSSK4 ZNF559-ZNF177 C6orf163 ZNF333 PTCH2 ZKSCAN7 CENPC OR52I1 ARHGEF40 MNX1 RPA4 PAK3 RECQL4 ARID5B KMT5C PRR5-ARHGAP8 BTAF1 GLDN GNAL CENPT RHOJ PDLIM7 OR2M5 ZNF782 GATA3 PLXDC2 FAM171A2 DDX39B UACA BTBD18 SCN4B ZNF717 PAM16 JMJD7-PLA2G4B COL14A1 E4F1 CAV2 TNS1 COL6A6 NABP1 INMT CPSF1 NISCH ANKDD1A LRG1 VEGFD TSNARE1 RYR3 OR1D2 NME9 NRBP2 OR1K1 TUBA8 CD200 CKMT2 BICDL2 GATAD1 CLCN6 RAET1G SPATA4 LZTS1 MND1 GRIP2 ZC3H12B ZNF577 STARD9 CCER2 KCNC4 POTEF LMOD1 PDZD9 TLE4 PLPP1 USP53 PYCR1 TCF7L2 EXD3 POTEE PER1 NBEAL1 LPAR6 LAD1 SAPCD2 FER CCNH ENGASE MMP21 PATE3 ABCA8 LTAP1 KMT2E TAS2R41 GNRH1 ABCB1 SLC23A3 CFAP43 ZBTB49 SLC7A3 PRH2 JRK RORA LYNX1 ABCD4 NUP93 GRIFIN CLK4 KCTD16 OVOL3 ARHGAP39 CFAP157 SAP25 OR1L3 KATNA1 IQANK1 POU5F2 OR5P3 SPRY1 LRCH1 NR3C2 TRMT44 ANKZF1 STX1B KIRREL1 U2AF1 PKD1L3 WDR90 ESR2 DCST2 DAZAP1 SFXN5 GABPB2 XKR6 PLSCR4 EGR2 EPC1 PRH1 ARHGAP24 GPRASP1 FOXO1 NBPF19 LRIG2 KLF6 SGCD LRRC70 TAS2R30 CEP112 ELMOD3 NR1I3 NPHP3 TTC21A SHANK3 PSMD4 DNAH6 NRN1L LCN6 RBM44 RAET1E CD160 TRMT10B NUP210L KRT26 HMBOX1 FGF1 ARHGEF15 TRIM11 GSN SPACA5 HRNR SLURP1 TTC28 FREM1 ZEB2 SPDYA BTBD19 MYH11 IDI2 LRFN1 LSMEM1 PATE2 USP17L2 DRICH1 KCNIP4 FAM162B MYH7B REV1 TMEM178A MAMDC4 IRAG1 PERP EVC WDR86 MAMDC2 MYH3 PDGFA PROS1 RNF217 OGT PM20D1 CRTC2 TMEM88 GJA9 JMJD7 ADAMTS10 HDAC4 KRTAP10-10 DNAAF9 RAPGEF3 CHRM5 RRP9 DNHD1 SCRIB PEAR1 BNC2 TMEM220 FAM236D ATF7 CPNE7 PCDHA9 RNF183 ACKR1 RNASE8 ZNF862 RECK CARD8 WNT8A TAS2R20 ZNF410 LRRC74A PLCZ1 ANKRD30A PSMD14 DNAI7 LHFPL6 ACVR2A FAM227A ZFTRAF1 A4GNT B3GALT2 TAS2R3 SPDYE1 POTEJ TMEM255A SLC26A5 TAS2R40 B3GNT4 EVC2 MLYCD TSHB ZFP36L2 SHARPIN QTRT1 TRIM8 HLF IFNK ACSBG2 KCNV2 KRTAP10-11 PELI2 PYCR3 RPL8 KLHL29 BOLA1 HGF OVCH2 L3MBTL1 KLF8 RAB17 CACNA1C ADH4 ASB14 OBSCN KANK3 PHYKPL PLAGL1 BEND5 USP26 F2RL2 ARHGEF10 RPL30 SPIN2A SORBS1 STPG3 CATSPERE GIGYF1 ZNF471 GPR75 ARHGAP19 GAS6 TIGD5 ARRDC3 N4BP2L1 PUF60 SHOC1 TRMT1 CYP3A43 OR1B1 HCRTR1 GEM DNAH1 RASL10A SAMD5 TEX22 ZNF540 ZMYND10 TMEM132C ABAT FBXL22 GPR75-ASB3 PABPC1L TOP1MT SUMO4 N4BP2L2 CRYBG2 AAK1 GPR52 CRIM1 SZT2 SMOC2 NGFR GLT8D2 PINLYP EPCAM EEF1D ACP7 ACCS EOGT RUNX1T1 ABHD1 LRRN4CL LTBP2 ZNF177 NEDD9 OR2AE1 KRTAP10-7 CCDC7 TMEM273 ANKMY1 LOC102723475 PARD3B LENEP FLRT2 SPARCL1 TUBA3D IL11RA STX10 CEACAM19 DEFB134 MAML2 KRTAP10-12 HMGB4 CELA2B CFAP69 HRH4 TACR1 OR2L3 ALG13 OR2M4 ATRIP ARPC4-TTLL3 ZNF608 SPATA1 DDX47 PRICKLE2 PBOV1 OR52K2 MAPK8IP3 POP7 PRSS55 IL5 TCEAL5 NDN ENOSF1 MFAP4 GJB3 SLC25A27 DNAJB7 PATE1 CATSPERQ CNRIP1 GOLGA8O TDRD10 AGTR2 CRB2 C3orf49 ERVW-1 CAV1 PRX IL33 ARMC9 GOLGA8B OR1E1 SCARA5 SACK1H SYN2 NCBP3 RBM33 PRSS37 PIK3R1 CAVIN1 SERPINE3 IHO1 SLC17A7 SCNM1 PKD2 NXPE1 NAT1 GRIA4 LRRTM2 BAZ2B TRMT9B RNF212B CALCOCO1 NCCRP1 CAPN15 SLC52A1 ELK3 ANAPC4 REC114 RPS6KA5 TAS2R50 POPDC2 SPATA12 DKK3 ATAD3B KANSL1 CFLAR TREML1 DOCK4 CCDC196 ZNF141 OR9A4 ZNF696 CLK1 MS4A4E MPRIP CYC1 ZSCAN23 PCDHB15 SPDYE2 SPDYE5 ARHGEF25 DOC2A IQCN ACAD11 DEFB107B KIFC2 TAS2R4 DNAH7 CYP4A22 SMYD4 ASIC4
